Paper: PMC4788819
Source: Rummagene, which extracts columns of genes from supplementary tables. Genes are given as human symbols even where the study used another organism, and not in the table's order.

Column: 13058_2016_688_MOESM1_ESM.docx-0-gene
Genes (39): ACTA1, ACTA2, ACVRL1, ARHGAP22, CD14, CD19, CD24, CD34, CD36, CD44, CDH1, CDH11, CDH2, CDH3, CDH5, CNN1, EPCAM, FLT1, FLT4, ITGA6, ITGB1, KDR, MCAM, MME, MMP2, MMP9, MUC1, NT5E, PDGFRB, PECAM1, PTPRC, RAC1, S100A4, SNAI1, SOD1, THY1, VCAM1, VIM, YWHAZ
